Source: Rummagene, which extracts columns of genes from supplementary tables. Genes are given as human symbols even where the study used another organism, and not in the table's order.

Genes (9): IFNAR2 OAS3 WNT3 NSF CCR2 NAPSA CCR5 XCR1 SACM1L
Column: main.nxml--Gene
Caption: this study is included in Supplementary Table 1. Based on the CMO test (Supplementary **Table 2**)  Significant predicted gene expression in blood–COVID-19 associations for the cross-methylome omnibus (CMO) identified genes based on the COVID-19 Host Genetics Initiative dataP valuedXCR1CCR2CCR5SACM1LOAS3NSFWNT3NAPSAIFNAR2

Paper: PMC8237048
